Paper: PMC7442829
Source: Rummagene, which extracts columns of genes from supplementary tables. Genes are given as human symbols even where the study used another organism, and not in the table's order.

Column: 41419_2020_Article_2853.nxml--GENE
Caption: assessing the RNA purity and concentration by UV spectrometry, first-strand cDNA was generated using **2**  Primers listCRNDECELF2p15p27KIP1LATS2BIKFAT4KLF6GAPDH
Genes (7): BIK, CELF2, FAT4, GAPDH, KLF6, LATS2, MRPL28
